Paper: PMC11575135
Gene lists read by software from the paper's tables and supplementary files (Rummagene). Names were converted to human gene symbols, whatever the organism studied; row order is not kept.

Column: 12915_2024_Article_2065.nxml-Table_1-Antibody
Genes (12): AGRN CASP7 FN1 HSPG2 KRT10 KRT5 LUM MKI67 NID1 PCNA VCAN VIM
